Source: Rummagene, which extracts columns of genes from supplementary tables. Genes are given as human symbols even where the study used another organism, and not in the table's order.

Genes (7): CCL2, CCL7, COL3A1, IL6, MMP2, MMP3, TIMP1
Column: ECAM2021-8881565.nxml--Target_gene
Caption: s, 60°C for 40 s, and 40 cycles. The gene-specific primers are given in **Table 1**  Overview of primers used for qRT-PCR analysisCCL2CCL7IL-6MMP-1MMP-2MMP-3MMP-4TIMP-1C0L1A1COL3A118srRNA

Paper: PMC8208873
